Paper: PMC8082174
Source: Rummagene, which extracts columns of genes from supplementary tables. Genes are given as human symbols even where the study used another organism, and not in the table's order.

Column: Table_1.docx-0-Supplementary_Table_1
Caption: RBBP6, SLC9B1P1, SRSF2, TRBV7-8, UBXN11, ZNF208 - all variants are reported in detail in **Supplementary Table 1**  Click here for additional data file
Genes (19): ATXN1, CLIC6, DDX51, GOLGA6L2, HTT, IDH2, MAML2, MUC19, MUC4, MXRA5, NACA, PCLO, PIEZO1, PRG4, PTPRZ1, RBBP6, SRSF2, UBXN11, ZNF208
